Gene lists read by software from the paper's tables and supplementary files (Rummagene). Names were converted to human gene symbols, whatever the organism studied; row order is not kept.

Genes (20): NCAM1, PSG5, PEG10, EGFR, ACTA2, TRIL, SATB2, GALNT7, CDIP1, ICAM1, CALD1, KLHL29, NGFR, LIMK1, SORL1, CSF1, IL6R, HIPK2, HBEGF, SLC7A11
Column: 42003_2022_3263_MOESM5_ESM.xlsx-SY5Y-Unnamed_0; 42003_2022_3263_MOESM5_ESM.xlsx-U251-Unnamed_0; 42003_2022_Article_3263.nxml--Gene_ID; 42003_2022_Article_3263.nxml--Gene_name
Caption: Supplementary Data 2

Paper: PMC8980034
